Paper: PMC8199593
Gene lists read by software from the paper's tables and supplementary files (Rummagene). Names were converted to human gene symbols, whatever the organism studied; row order is not kept.

Column: molecules-26-03345.nxml--Gene_Name
Caption: results, we quantified five beta-defensin proteins in the tissues, with quantitative results shown in **Table 1**  The quantitative results of five beta-defensin proteins in the testis tissueDEFB119DEFB123DEFB118DEFB105BDEFB106A
Genes (5): DEFB118 DEFB106A DEFB105B DEFB123 DEFB119
